Source: Rummagene, which extracts columns of genes from supplementary tables. Genes are given as human symbols even where the study used another organism, and not in the table's order.

Genes (5): CD163, CD68, PECAM1, CD274, CD8A
Column: CJP2-8-88-s001.docx-3-Site_of_met_Recur; CJP2-8-88.nxml--Unnamed_0
Caption: (8 pRCC2, 4 CDC, 1 HGUC), and 2 recurrences (2 pRCC2) (supplementary material, Table **S1**)  Figure S1. Summary explanation of the spatial image analysis conducted using HALO 3.1 image analysis software Figure S2. Bar chart representation of the mean expression of markers in the subjects (n = 6) with multiple tumor samples Figure S3. Scatterplot representation of the percentage of tissue area positive for markers in primary samples and marched metastasis or recurrence samples Figure S4. Scatterplot representations of % epithelial region or mesenchymal regions present per sample slide, as measured by H&E staining and pathologist review by eye, per whole slide Figure S5. Scatterplot representation of markers' spatial distribution by histological subtype Table S1. Summary table of samples from lymph nodes, distant metastases, and recurrences Table S2. Antibodies information and test conditions Table S3. Association between clinical features and histological type Table S4. Summary table of % tissue expression (CD68, CD163, CD3, CD8, CD20) or cells/mm2 (PDL1, CD31, Ki67) in primary samples with matched metastatic or recurrent samples Table S5. Spearman correlation coefficient across percentage of markers' expression Table S6. Association between macrophage or T‐cell marker expression and renal cell carcinoma histological type. Data were analyzed using Poisson regression  Click here for additional data file

Paper: PMC8682943
